Gene lists read by software from the paper's tables and supplementary files (Rummagene). Names were converted to human gene symbols, whatever the organism studied; row order is not kept.

Genes (11): AADAT BCAT1 GRIK2 N4BP1 PCDH17 PTPRD RAPGEF2 TMEM260 TRIB1 VRK1 YIPF5
Column: pnas.2410235122.sapp.pdf-10-Nearest_gene_1MB

Genes (6): APOD ARHGAP31 CASP10 ERI1 STK17A TMEM178B
Column: pnas.2410235122.sapp.pdf-13-Unnamed_0

Genes (9): AKAP6 ARPIN CNTNAP2 DMRTA2 DOCK2 GRK3 PARD3B TTC6 VEPH1
Column: pnas.2410235122.sapp.pdf-15-FAF1

Paper: PMC11962444
